Gene lists read by software from the paper's tables and supplementary files (Rummagene). Names were converted to human gene symbols, whatever the organism studied; row order is not kept.

Genes (5): ATP5PF, F2, F3, F5, F7
Column: pharmaceutics-14-00863.nxml--Formulation
Caption: **Table 4**  Composition and characteristics of the formulated floating tabletsF1F2F3F4F5F6F7

Paper: PMC9024553
